Paper: PMC13760852
Source: Rummagene, which extracts columns of genes from supplementary tables. Genes are given as human symbols even where the study used another organism, and not in the table's order.

Column: v1.xml-Table_4-Target
Genes (7): CD19, FAP, CA9, ERBB2, CD22, TNFRSF17, MMP2
